Paper: PMC13561736
Source: Rummagene, which extracts columns of genes from supplementary tables. Genes are given as human symbols even where the study used another organism, and not in the table's order.

Column: tau-15-08-292-supplementary.pdf-2-Gene_Symbol
Genes (130): AGER ALG1 ALG10 ALG10B ALG11 ALG12 ALG13 ALG14 ALG2 ALG3 ALG5 ALG6 ALG8 ALG9 AP4E1 APOC3 APP ATP6AP1 ATP6AP2 ATP6V0A2 ATP6V1A B3GALNT2 B3GLCT B3GNT2 B3GNT6 B4GALT1 B4GAT1 BRCA2 CAD CLU COG1 COG2 COG3 COG4 COG5 COG6 COG7 COG8 CRPPA DAD1 DAG1 DDOST DHDDS DNAAF2 DOLK DOLPP1 DOP1A DPAGT1 DPM1 DPM2 DPM3 DUS4L EDEM3 EEF2KMT FCSK FKRP FKTN FOXP1 FUT8 GALNT1 GALNT2 GALNT3 GALNT4 GALNT7 GCNT1 GCNT3 GFPT1 GLA GMPPA GMPPB GNE GYPA HP LARGE1 MAGT1 MAN1A1 MAN1B1 MAN2A1 MANEA MGAT2 MGAT3 MGAT4A MGAT5 MIF MLEC MOGS MPDU1 MPI MUC1 NGLY1 NUS1 OGT OST4 PGM1 PGM3 PIGM PINK1 PMM1 PMM2 POFUT2 POMGNT1 POMGNT2 POMK POMT1 POMT2 PTGDS RFT1 RPN1 RPN2 RXYLT1 SERPINC1 SLC35A1 SLC35A2 SLC35A3 SLC35C1 SLC37A4 SLC39A8 SRD5A3 SSR3 SSR4 STT3A STT3B TF TMEM165 TSPAN1 TUSC3 UMOD UTP14C VMA12 VMA22
